Paper: PMC11546342
Gene lists read by software from the paper's tables and supplementary files (Rummagene). Names were converted to human gene symbols, whatever the organism studied; row order is not kept.

Column: ijms-25-11653.nxml-Table_1-Gene_Symbol
Genes (29): AIFM1, AKT2, ATF2, ATF7, BAG1, BAG3, BAX, BCL2L11, CFLAR, CREM, FADD, FAS, FOS, HSPA1L, HSPA2, HSPA8, IGF2R, JUN, MAP2K3, MAP4K4, MAP4K5, MAPK14, MCL1, PRKCA, PRKCE, TNFRSF10B, TNFRSF10D, TNFRSF1A, XIAP
